Paper: PMC11328373
Source: Rummagene, which extracts columns of genes from supplementary tables. Genes are given as human symbols even where the study used another organism, and not in the table's order.

Column: 40246_2024_Article_652.nxml-Table_1-Gene
Genes (26): PLEKHM1, IFIH1, COL1A1, SLC34A3, LMNA, WNT3A, AHNAK, FKBP10, NOTCH2, LRP5, FAM20C, ANO5, ATP6V0A2, LRP6, PTH1R, CUL7, PYCR1, COL1A2, TNXB, ANKH, ZMPSTE24, XYLT2, BMP1, WNT1, MMP2, DAAM2

Column: 40246_2024_652_MOESM2_ESM.docx-0-Supplemental_table_1_List_of_candidate_genes_involved_in_monogenic_diseases_with_bone_impairment
Genes (31): PLOD2, FKBP10, ALPL, CRTAP, COL1A2, TAPT1, TCIRG1, SGMS2, MBTPS2, SNX10, DKK1, SEC24D, PHEX, BMP1, SP7, PLS3, TNFSF11, WNT3A, OSTM1, SERPINH1, COL1A1, SERPINF1, CLCN7, PLEKHM1, CREB3L1, LRP5, SPARC, WNT1, TMEM38B, CTSK, P4HB

Column: 40246_2024_652_MOESM2_ESM.docx-0-Supplemental_table_1_List_of_candidate_genes_involved_in_monogenic_diseases_with_bone_impairment_1
Genes (47): BMP5, DMP1, TNXB, CLCN5, LMNA, RUNX2, ESR1, ANO5, FBXW5, B4GALT7, GORAB, MMP2, NOTCH2, CYP19A1, CUL7, KDM5B, SLC34A3, MAFB, GNAS, PTHLH, TNFRSF11B, SMAD6, PTH1R, FGFR1, ATP6V0A2, GALNT3, PYCR1, LGR4, AHNAK, FAM20C, SOST, LRP4, XYLT2, ZMPSTE24, DAAM2, KREMEN1, IDUA, ANKH, FAM20A, SOX9, RIN3, PTK7, ENPP1, CASR, FGF23, IFIH1, SEM1
